Source: Rummagene, which extracts columns of genes from supplementary tables. Genes are given as human symbols even where the study used another organism, and not in the table's order.

Genes (7): ERCC2 UGT1A1 ERCC1 ABCB1 XRCC1 GSTP1 ABCC3
Column: pharmaceutics-16-01121.nxml-Table_2-Gene_Symbol

Paper: PMC11434779
